Gene lists read by software from the paper's tables and supplementary files (Rummagene). Names were converted to human gene symbols, whatever the organism studied; row order is not kept.

Genes (44): HERC1, MLH1, MACF1, RB1, ULK2, APC, TJP2, BAP1, MSH5, MMP17, BRCA2, WDR89, TRAF7, ASS1, PIK3CA, TP53, HERC2, FBXW7, DDX3X, TJP3, PTEN, MAML3, SETD1B, SETDB1, MSH2, NRAS, NCOR2, PRKRA, SLC2A3, CREBBP, PATJ, DDX51, NF2, RYR2, MSH6, PRDM12, SYNE1, MSH3, EP400, SETD6, LATS2, LATS1, SETD2, CD163
Column: 41598_2021_98414_MOESM2_ESM.xlsx-Table_3_TC_var-Unnamed_6
Caption: Supplementary Information 2

Genes (28): MYOF, WBP1L, OAS2, CCND3, IL4R, HOXA7, EPB41L3, CIMAP1B, NHS, FIRRM, FBXL15, ERLIN1, GJB2, PLAAT5, SIGLEC1, IFIT3, SUFU, NXPH4, TRPS1, AVPI1, HSH2D, CLEC10A, SCIMP, ZFYVE27, CR1, DTX3L, KLRD1, PTCH2
Column: 41598_2021_Article_98414.nxml--Name
Caption: Deletion of the SUFU locus in 25/**1**  Genes differentially regulated with SUFU locus deletionsPTCH2GJB2NXPH4NHSHOXA7TRPS1C1orf112ZFYVE27IL4RERLIN1FBXL15WBP1LSUFUCCND3DTX3LODF3BMYOFEPB41L3SCIMPAVPI1SIGLEC1IFIT3OAS2CLEC10AKLRD1CR1HSH2DHRASLS5

Paper: PMC8476593
